Paper: PMC8555307
Source: Rummagene, which extracts columns of genes from supplementary tables. Genes are given as human symbols even where the study used another organism, and not in the table's order.

Column: 13045_2021_Article_1191.nxml--Name; 13045_2021_Article_1191.nxml--TLRs
Caption: local administration of TLR agonists is of particular interest for immunotherapy (Fig. 5) (Table **4**)  The clinical trials TLR agonist-based treatment against gliomaTLR2TLR3TLR4TLR7TLR9
Genes (10): TLR1, TLR10, TLR2, TLR3, TLR4, TLR5, TLR6, TLR7, TLR8, TLR9

Column: 13045_2021_Article_1191.nxml--Target
Caption: local administration of TLR agonists is of particular interest for immunotherapy (Fig. 5) (Table **4**)  The clinical trials TLR agonist-based treatment against gliomaTLR2TLR3TLR4TLR7TLR9
Genes (5): TLR2, TLR3, TLR4, TLR7, TLR9
